Source: Rummagene, which extracts columns of genes from supplementary tables. Genes are given as human symbols even where the study used another organism, and not in the table's order.

Genes (916): LMX1B, FGFR2, SP3, LIMK1, TTF2, WRAP73, HIPK2, LASP1, MLPH, GTF3A, KCNJ6, DUSP16, PAICS, PPARG, TAF4, RASGRP1, CPAP, PRSS23, KCNQ5, KIF22, POLG, APPBP2, CDK4, NRAS, HNRNPH1, MAT1A, FBL, RCOR1, DLG2, RBX1, HOMER2, HPRT1, RAB11FIP1, DYDC1, PPP2R5A, PCNT, ITGA2, ST8SIA4, MPHOSPH6, RNH1, GNA12, RAB3B, MAX, CEBPB, NME2, CAV1, FANCG, NTRK2, RIC8A, GSR, E2F6, CSF1, PRKAR1B, PRKCE, RABEP1, CMPK1, SERPINA5, TCP10L, RFC2, GMNN, BANF1, HSPB8, CCND3, PA2G4, SLC25A21, PEF1, TFRC, CTTN, PSMC4, TXNIP, ST7, NUDT21, ELOA, NDUFB8, BCL2, NEDD8, MEIS1, TFE3, USP16, MBD3, TP63, CTBP2, NR6A1, RAN, E2F7, GDF15, GAS6, ALDH1A1, PAPOLA, MMP17, PGK1, PLOD2, HDAC4, HSPA1L, SNRPA1, ITGB5, RAD21, SLC9A3, APIP, TRIM23, PDZK1, TPI1, MIOX, SH3GL2, ARHGDIG, YWHAZ, COL7A1, LIMS1, MTHFD1, MCM5, LRP1, RPS6KB1, BRD8, RFX3, AASS, ARID1B, ERBB3, LSM2, HOMER1, COL14A1, HDAC10, CTNND2, ITGB3BP, PNMA1, CNN1, PARP1, FLT3LG, CHM, EPC1, FLOT1, NHEJ1, APRT, NACA, RTN4, SRSF1, FRYL, SLC25A6, AGFG2, RAD23B, F10, THRA, SNRPG, SOD1, CORO1A, CAMK2B, UBQLN4, EIF4B, MET, CENPA, WAC, EIF5A, NADK, CSRP1, GAB2, CDK6, RPL13, TARDBP, NR1D1, HSPA4, SLC22A4, CCNB2, CBX3, MAPK15, SHANK2, RPS3A, F7, BTG2, RPL30, GRWD1, SERPIND1, RIOK3, NHERF1, NT5C2, ADCY1, PDE4D, EED, ALG2, CABLES1, TFF2, TGM2, ELL, LNX1, CCN5, SERBP1, RGR, CAV2, GTF3C5, SMYD3, LOXL4, CRKL, POLE2, SPIN1, TLN2, RAD51B, SEMA3B, MCF2, EXOSC9, SCNM1, HMGB1, G6PD, WWOX, CRB3, CDC23, HSP90B1, FOXP1, SPACA3, POLR2D, CACNA1H, OSTF1, AP2A2, PBX1, RGS3, ACACB, SNRPE, DDX39A, KLRK1, ABCE1, ODF1, EPS15, ARL3, MED31, LRPPRC, ARMCX2, PSMB5, HNRNPH3, PFDN4, NELFE, PSME3, GLUD1, ZFP36, STAT3, HUNK, LZTS2, GPT, EIF3H, PTPRN2, AURKA, RPS11, MED21, SYT8, BCAS2, KRT8, FOXO3, LGALS2, PLA2G4A, TFAP2C, CDH13, NIFK, SORBS2, MMP16, ROBO1, MDC1, GRB10, BST1, SLC4A8, EPOR, PMF1, LDHA, XPO5, CPSF1, FCGRT, PHLDA3, ADA, PKN2, PLP2, ADCY5, TFCP2, RGPD5, PHF5A, PSMD12, JUN, BYSL, RPA3, KIF23, ZHX2, HOXB2, TMSB4X, CHMP5, HNRNPUL1, MAL2, MCM3, CELSR2, EIF2S1, DUT, HGD, B4GALT1, ABLIM1, CD44, ATR, TP53INP1, TOP2A, ARHGEF10L, MYB, TLE2, FADS1, LTBR, HNRNPC, KRT18, ANXA3, RAP1A, GADD45B, LDLR, LRP5, NEDD4L, TROAP, GIT1, VEZT, CSE1L, NUP37, FTH1, SNCG, PCBD1, POP5, NFATC2, ERN1, PAK2, SYNJ1, IL20RA, DCTN1, AMPH, PIP4K2B, RPL23A, MYC, PYGL, GLA, FLNB, BMF, TRIM16, VPS72, RPL37, POLD3, RFC5, MCM4, AXIN1, PRKCA, CXXC5, UAP1, MAPK12, DCTPP1, TLCD3A, FZD1, TNFRSF10A, PRIM2, EFTUD2, ACTN2, FOXA1, UBASH3A, NTF4, RPH3AL, BAG5, MAGI3, TGIF2, PRDX4, UBE2K, SETDB1, GATA2, ADORA1, PIWIL1, RAB3D, TOP1, NR2C2, RBPMS, THBS2, GNL3, MCM3AP, BUB3, P2RX2, LMNB2, AGR2, NQO1, STIL, CDCA8, IFNAR2, ITCH, HOXB1, PRUNE1, CDC20, VAV3, BET1L, PRKCZ, TGFB1, HBD, COL1A1, HSPG2, DSCC1, FDPS, MMP1, PGAM5, H2AZ1, CD55, TK1, GEMIN5, ARAF, SDHA, PPP1R13B, RACGAP1, HNRNPH2, PTPRN, EIF3K, DOK5, PTPRS, FRS2, HMGN1, FCGR1A, XPO4, H3C7, KLRC4, FKBP4, MAPK14, ELMO2, DDIT3, PSMC3, TRIP13, ASF1B, ATXN1, PUF60, RRM1, MAPT, ITGA7, NT5M, U2AF1, H2AX, CAMKK1, RBM8A, IGSF1, MELK, GNPTAB, PGF, MT-ND1, INHBB, TRPC6, POLR2H, BAG1, THBS1, SRSF6, MUC2, KIF3C, CBS, POLR1D, ATP5MC1, FOS, MSC, MAP3K10, MYOZ1, MYOG, DNTT, CUL4B, SCUBE2, PLK4, CKS2, ESR2, GPS1, SUMO3, POC1B, NUP153, NEK2, SNRPF, MBD4, GIT2, PSMC5, CSDE1, CDKN2C, RRM2, CD47, ADAM12, ITIH2, AKAP13, AMFR, PGM1, CIT, HTR1E, TIAM1, NCOA3, BAG3, ADAP1, MYH7, POLDIP2, COPS8, POLR1C, UPF3A, EXOSC7, RGS7, USF2, HSPA5, ASMTL, BCL10, RPS12, TANC1, EGR2, SMARCA2, PRKAG2, PRIM1, TNS1, PSMB4, ACTL6A, NOTCH2, TPX2, RPL35, RPL7, CDC42EP1, BMPER, E2F1, TGFA, RFC4, AZGP1, NOTCH3, BNIPL, TGFBI, CHEK2, FBXW7, CR2, CEP72, KMT2A, GTF2E2, ELF3, XRCC3, CEP55, TSR1, KIF4A, STMN1, DDX56, SEPTIN9, HERC2, ANP32A, TUBGCP3, GGA1, DNMT1, TJP1, SUPT16H, MCM6, DLD, PPP1R9B, TAOK3, RPL32, ASCC2, CCNA2, OCRL, ETF1, ACTN4, APEX1, SERPINI2, ORC3, CEBPG, FOSL2, BAMBI, CDKN3, ANAPC5, ACAT2, SRSF7, CARHSP1, RAD17, CTCF, FOXC1, SPAG9, GCHFR, PPRC1, MPDZ, SNX2, KIF11, CBX5, AGTR2, NOLC1, FASN, SVIL, RNF11, ADD2, PBK, CUX1, GMPPA, MAG, PLK1, RNPS1, BMP4, MGP, SGTB, NASP, NR5A1, FLAD1, TUBB, PKM, PACSIN2, POU2F1, RABGEF1, H2AC18, JAK1, PRDX1, STAG1, PRLR, AP4B1, COL4A2, HDAC2, SNRPA, HRAS, RPL13A, DGKD, PFKL, RACK1, CAND1, UBE2C, SYNCRIP, PARD6B, PKD1, BCL2L11, PIAS2, CLK2, RPL23, GOLGA1, SNAPC1, PDZD2, PPIA, CEBPE, SMARCE1, DCP1B, DRAP1, FFAR2, NME4, EZH2, MED15, MACF1, DYNLT3, HADHA, SRY, HDAC3, SOCS2, GALNT11, TPD52L1, OSMR, H1-10, DFFB, PALLD, PINK1, PVR, CHPF, PPFIA4, ARHGEF2, IPO7, PRDM1, PSMC2, STK11, RPP30, ERH, ASH2L, ESRRB, H1-4, TRIB2, RANBP2, TBCD, GNAO1, MRPL12, TAF9, BZW1, DNM1, NAT10, SPAG5, EZR, CCDC85B, TJP3, MECP2, HEY2, PDCD4, HADHB, CUL4A, TALDO1, CA12, ACP1, PABPN1, ADSS1, FANCC, RPL22, MXI1, BTK, SIAH2, CCND1, PSMA3, CNOT8, DTNA, QKI, PDCD6, ERG, MARCKS, MYCL, SMAD5, CASP7, RARA, PCSK2, BMP2, PIP5K1A, FBXO5, SEC24D, MFSD1, CTNNAL1, CLTC, MED18, MAD2L1, PRKAB2, TFF1, DGUOK, KITLG, TP73, CYLD, CDC16, H4C14, AKT1, EIPR1, NUCLEOLIN, DST, DNA2, MMS19, ZNF365, E2F3, BCAN, IPO11, TERT, SRGAP1, C4BPA, PIN1, TGFB3, GTF2H4, NME1, BCAS1, EWSR1, CAD, NRP1, BUB1, COL2A1, HAUS1, HMGA1, SCNN1G, SSBP1, DNPEP, UBE3C, PPP2R5E, ASPM, RPL15, UMPS, CENPH, PPM1D, CCL3, SAE1, BBC3, SOX9, MXD4, THBD, DVL1, SP2, TPSAB1, ACVR1B, YBX1, NCOA4, COL23A1, PLK3, MUC6, PSMD10, DPEP1, FHL1, IL17A, DGKZ, CD24, POLE, ENO1, XBP1, AKAP12, GPSM2, GGCX, TIMM22, MUC20, MLLT3, SH3BP5, SNAP29, CTPS2, PPFIBP1, HNRNPR, KPNB1, ZFHX3, GINS4, DOCK2, CXCL12, SERPINA3, SLC7A5, GNG7, P2RY2, SFN, AURKAIP1, DISC1, FZD7, TPPP, ABAT, NECAB2, ANKRD11, MAP2K1, NAP1L4, MAD1L1, EFEMP1, TIFA, FIBP, AP1B1, ANAPC11, RPL36A, KCNMA1, RAD51, NOS1AP, PRMT5, CGA, VPS28, INCENP, GPSM1, MEN1, MBTPS1, RPS25, ESR1, OPRM1, PSMB3, NCOR2, AHCY, HNRNPLL, HSPH1, ING1, PFKP, NFYC, LSM5, RAB10, KPNA2, SYCP3, TOPORS, NEK8, AMD1, CBFA2T3, TCF3, SSR1, ATG5, PDE4DIP, TNFSF10, NADSYN1, UBE2G2, POP1, SEPTIN1, TUBG1, TRIM9, BNIP3, ERCC2, PPIB, FLT3, IGFBP4, ARFGEF2, SENP1, TGFB2, PKMYT1, NRCAM, KCND3, CHCHD3, PZP, EP400, MXD3, TMPRSS2, POLDIP3, MIS12, CDC42BPA, DNAJA3, SMAD3, HCFC1, HUS1, PCNA, RNASEL, PRKCD, LCP1, RAB11FIP4, ADGRB1, MYBL1, SYTL4, SEPHS1, NXT1, CDT1, AR, GPANK1, CDC25C, OLFML3, CHAF1B, RGL1, BATF, TXN, GEMIN4, DPM2, PPOX, GUSB, ATF6, POLD2, GMDS, BRD2, HSPA8, POU2AF1, HSPB1, PIP5KL1, RCBTB2, P2RY1, STMN4, PGR, PABPC1, DTYMK, HIF1A, NPR2, F5, IGF1R, ERBB4, DUSP4, PRMT6, YWHAH, MAP4K3, MATN2, IKBKG, TNFSF15, THAP7, SELP, ZNF143, HNRNPA2B1, PKNOX1, IL6ST
Column: msb200825-s6.xls-Sheet1-Supplementary_Table_5_Protein-Protein_Interactions_of_Estrogen_Signaling_Targets
Caption: Supplementary Table 5

Genes (905): SMS, NRCAM, OSTF1, SEPHS1, KRT18, NTF4, MET, STMN1, PIP5K1C, YBX1, ENO1, CD47, EXOSC9, ARVCF, PSMD12, ITIH2, AGAP2, AASS, MICB, CCL3, ATP5MC1, SPTLC1, PIN1, ADD2, FLAD1, GAS6, MED31, MAX, RAB37, PMF1, HNRNPA2B1, COL7A1, SUGP2, HSF2, FCGRT, NTRK3, MUC20, PBK, H2AZ1, KRT8, GSR, IL20, DRP2, RFC2, HSPA1L, ROBO1, CDKN2C, WWC3, NELFE, HGD, SEMA4G, SAAL1, SPG7, ITGA2, RPL15, BUB3, SLC1A1, CCNB2, ERN1, STK11, DLD, GNAO1, RCC2, RAB11FIP4, AK2, PRDX1, NOTCH2, DCTPP1, TAOK3, CALM2, NR1D1, AURKA, ASCC2, MAPT, GDF9, RPL13, MDC1, GMPPA, NUP155, STAG1, PRDX4, MAGI3, TK1, POLD2, FGFR2, PVR, COX5B, ST8SIA4, NPR2, FASN, IGSF1, ADCY1, EXOSC2, CERS2, PFKP, AURKAIP1, ITGB5, TRIP13, PLEKHM1, MEST, THRA, TOP1, NCOA3, INPP5A, BATF, ELF1, RPS12, HDAC3, ELOA, HES1, RBM8A, BTK, EPN3, LRP5, ELF3, PRKCZ, NECAB2, BMP7, HDAC2, NDUFA6, TPI1, VEZT, CA6, RPS3A, EZH2, PRKCD, KIF11, FTH1, SERPINA3, MAPRE1, RHOB, CA2, HRAS, PFKL, TP73, AZGP1, PALLD, RPL32, SLC3A2, TRIM23, REXO2, RPL23A, RAD23B, DHCR7, RBM23, SYTL4, ORC3, TIFA, TFE3, INHBB, NUP210, SUDS3, SNRPA, NEK8, PYGL, NBPF3, GTF2H4, DYNLT3, OPN1LW, TNFSF10, MAD1L1, MPDZ, CCDC47, KLK1, BRD8, CAV1, MYC, ALDH1A1, CDC42BPA, NEU4, SLC25A6, DNA2, HNRNPH1, BTG2, MTHFD1, HSPA5, PKM, TPD52L1, FANCC, TST, HSPA1B, MEIS1, HOXB1, E2F6, MSI1, CITED1, PTPN7, SNRPF, MMP1, GTF2E2, RPL23, DNAJA3, UBE2G2, DNMT1, NUP37, HSPB8, ITCH, NPPB, CDT1, PSMA3, NHERF1, E2F1, NASP, IFNAR2, ITGB3BP, RPL35, SLC25A12, DLG2, H3C14, CPSF1, SCIN, ECT2, ANXA9, MEN1, OS9, SRSF7, YKT6, TIAM1, GGA1, HMGN1, MBD3, MAPK14, CKS2, ARMC6, NAV2, CCDC14, PIGR, LGALS2, RAD51C, TXN, GATA2, MED18, TPSAB1, PCNT, KRT1, ADSS1, BASP1, LNX1, ZNF276, CENPH, CUX1, PSMC5, PLK4, SCNM1, GNA12, AXIN2, B4GALT1, ESR1, TAF9, PLEKHA5, CHMP5, COL5A1, SMARCA2, COL4A2, RFC5, RFX3, APOB, RNF168, CCNA2, MBD4, GINS2, PHLDA3, RRM1, SP3, RARA, LARP1, PPP1R14A, FUNDC2, CTBP2, E2F7, SOX30, HDAC4, CDC16, SYNCRIP, PRKAB2, ADCY2, UMPS, RPS25, PSMC2, NUP153, PGR, SMAD5, LRP1, HSP90B1, COL23A1, RTN4, NT5C2, ARAF, INCENP, ASMTL, THBS2, DDIT3, RAB3B, SLC9A3, KIF4A, PPRC1, RANBP2, STAT2, SCNN1B, HEY2, CUL4B, MUC2, ITGA7, EIF2S1, EHD4, ADCY5, GOLGA1, MIOX, GJA8, ACP1, POLE2, ACACB, RAD21, RAD51B, PRKCA, IL6ST, PA2G4, RBX1, DGUOK, E2F2, CHAF1B, PLK1, CASP7, GEMIN5, RAC2, GPM6A, SH3GL2, POLR2D, CYP1B1, CD44, MYB, RCBTB2, TJP1, P2RY1, LTBR, CPB2, E2F3, CDC20, CD55, GMDS, HERC2, SLC22A5, CORO1A, MYOG, MCM3, DHFR, KPNA2, MCM5, IGF2BP1, SNRPE, PTPRS, MAP3K10, HMGB1, SOD1, MSC, PIP5K1A, RAN, TGFA, KPNB1, G6PD, ESR2, ITPK1, NTRK2, P2RX7, ZHX2, CHM, LRPPRC, YWHAZ, PGK1, CAD, SMAD3, EWSR1, HCFC1, PRKAA1, PTP4A2, NEDD4L, MAT1A, PRKAR1B, TAF4, EED, NIFK, AP1B1, NADSYN1, DDX56, PINK1, TALDO1, DFFB, FLNB, MORF4L2, TERT, CEBPG, NUDC, RASA2, DOK5, AMD1, PKNOX1, TUBG1, IPO4, TRAPPC4, RAB27B, PARP1, NEDD8, UBE2K, RAD51, CDH13, SNRPA1, SUMO3, MLLT3, FANCG, TTF2, PRIM2, DOCK1, FLT3LG, KITLG, RRM2, TMPRSS2, NEK2, PREX1, JUN, HSFX1, PRKCSH, LDLR, PRC1, PIP4K2B, ELL, ACTN4, PDCD6, DEK, IKBKG, PCNA, IGF1R, A2M, ING1, SFN, ZFP36, FOS, UAP1, BAG3, RABEP1, RAB4A, IL24, MMS19, MATN2, CSRP1, WNT3, TGM1, UBE2H, BDKRB2, TPX2, BST1, MYO15B, RGS7, MAPKAP1, PKMYT1, KLRK1, MECP2, CMPK1, ANAPC11, TOPORS, ADA, BNIP3, CCND1, PPARG, TUBB, BAG1, AHNAK, MRPL12, METTL1, APEX1, GMNN, KMT2A, H3C7, COL2A1, PRMT5, SCUBE2, GPS1, ERCC2, ACVR1B, HADHA, MAML3, POP1, TMPO, EPS15L1, ADD3, WWC1, ACTR1B, ERH, AR, NQO1, PCBD1, PGF, IGSF21, RASSF7, PAICS, SFMBT1, USP49, EFTUD2, CEBPB, MTHFD1L, SAE1, ETF1, ADGRB1, CLTB, PSMC3, FZD7, NR6A1, F10, FBL, NME1, RP2, CAND1, NRP1, SCNN1G, SNAP29, ATXN1, LNX2, RPGRIP1, RAI14, MARCKS, PABPC1, NCOR2, FCGR1A, TOP2A, BMP4, POLE, HK3, RHEB, RPL7, CGA, MYOZ1, IL17A, PSMB4, JAK1, RPL13A, PLP2, RACGAP1, PSMB5, POU2F1, HMGA1, HNRNPAB, CDC25C, RPL22, POLDIP3, MPC2, CR2, DRAP1, APRT, BMP2, AXIN1, GOLGA2, TP63, TGFB2, RIC8A, DICER1, SRSF6, MECOM, LZTS2, CDK4, AMPH, MCM6, TFPI, KLRC4, PAK2, GNG7, RAB10, EPOR, NME4, CXCL12, ACTL6A, PDZK1, ISYNA1, RECQL4, LRRC59, COPS8, CA12, SNRPG, COL1A1, RPL36A, MYH2, CSE1L, POLR2H, SERPIND1, SETDB1, U2AF1, CBX5, TGM2, CHEK2, SACS, ARF5, EZR, PHF5A, EPS15, CCDC85B, GPT, KCNQ5, NHEJ1, ELAVL3, POLR1C, MAPK12, GLUD1, DNM1, SRSF1, SEPTIN1, HIVEP3, CBX3, SERPINA5, PLOD2, RABGEF1, ADAP1, BBC3, WWP1, USF2, RBPMS, UBQLN4, ERG, PIM2, TRIM9, GIT2, CBS, CD34, SMARCE1, NME2, HSPA4, SEMA3B, RNASEL, RPL30, PIAS2, BCL2L11, TNFRSF10A, NR3C2, CTNND2, P2RX2, POU2AF1, CUL4A, TRPC6, INO80B, SNAPC1, RAP1A, PHIP, CBFA2T3, NT5M, PACSIN2, CLTC, HUS1, DCTN1, HSPE1, AHSA1, KLHL8, PEDS1-UBE2V1, SGO1, TNFRSF25, CTPS2, TCF3, POLR1D, CR1, URGCP, FLT3, NOTCH3, AKT1, HOMER1, PRIM1, TMSB4X, GCHFR, MBTPS1, UBE2C, SH3BP5, HBD, IGFBP5, SLC33A2, CCND3, STAT3, CAMK2B, LCP1, DIAPH1, SCARB1, TXNIP, MCM3AP, PGM1, PPP2R5A, EPAS1, PABPN1, ADAM12, UNG, ERBB3, ZNF143, MCF2, LSM2, DCP1B, TPPP, BUB1, PSMC4, HNRNPR, MAD2L1, BAG5, CSF1, ITGB6, STC2, EIF3K, ACAT2, RNF32, RAB8A, NF1, HIPK2, DDIT4, KIF3C, PCSK2, POLG, ARHGAP18, TGFB1, TFRC, PRUNE1, KCNJ6, DES, LPXN, SSBP1, PKD1, CDCA8, AP2A2, CLK2, DUT, RGS3, PUF60, PNMA1, AHCY, APPBP2, MXD4, XBP1, H2AX, MYO10, RPL37, KCNMA1, LMNB2, IL20RA, TONSL, POLD3, HTT, PARD6B, GIT1, ATF6, FLOT1, ASPM, KCNJ4, TAF9B, NFATC2, GAB2, HADHB, ARMCX2, HNRNPLL, PRLR, EEF1E1, YWHAH, EIF5A, LDHA, BNIPL, LOXL4, HSPA8, BCAS1, RAD17, RNF11, FKBP4, PSME3, SPAG9, GEMIN4, BANF1, NOLC1, MPHOSPH6, KCND3, RPS6KB1, F5, RACK1, NOS1AP, PPOX, GPSM2, DISC1, DGKD, F7, NUCLEOLIN, PRSS23, XPO4, TFCP2, RPA3, GPSM1, RFC4, SLC25A21, HNRNPH2, APIP, DST, EGR2, AKAP13, KIF5B, VPS72, H3C8, PRKCE, HOXB4, MUC4, IPO7, PDCD4, PALS1, DPM2, DVL1, YEATS4, MAP2K1, GDF15, WDR37, PRKAG2, PDIA6, RHO, RNH1, ADORA1, XPO5, SELP, TNS1, TBCD, MYBPC1, SSR3, ACTN2, THBS1, SNX2, BYSL, MED15, MYO1B, FBXO5, PKP4, HPRT1, SUCLA2, CDKN3, THBD, GNL3, CDC42BPB, FOXP1, CTCF, PAPOLA, SYNJ1, ARCN1, NR5A1, STRADA, MARK2, MED21, CTTN, EIF4B, ODF1, POP5, PDE4D, GCK, CDK6, TLE2, EHF, ASH2L, ATG5, FANCI, MT-ND1, FZD8, PPIA, DPEP1, ALG2, BCL10, BCL2, MCM4, TIMM50, MAPK15, FOXO3, ASB13, ARID1B, ERBB4, CENPA, PLA2G4A, RPS11, TFF2, ARFGEF1, NADK, PSMD10, MIS12, LIMK1, UBE3C, P2RY2, ANP32A, DKC1, SPTBN1, MATK, GUSB, PSMB3, ABCF1, RAB3D, FABP3, RHOD, HNRNPC, PIP4K2A, GTF3C5, H4C14, GLA, TFF1, PPP1R9B, POLDIP2, AP4B1, ABAT, EIF3H, PPFIBP1, FZD1, DLGAP2, LARS1, GTF3A, DGKZ, NRAS, CRKL, NUDT21
Column: msb200825-s6.xls-Sheet1-Unnamed_1
Caption: Supplementary Table 5

Genes (2060): SHMT2, HSPA4, KLK4, WNT7A, H3-3A, KIFAP3, MKNK1, HOXD4, PSMC3, HEATR1, CREB3L2, PA2G4, HSP90AB1, CNOT10, PRKCE, MAP6D1, ABHD4, ELL2, ARC, ATP2A3, LDLR, FZD8, NOP58, PDE3A, CSNK1G1, CDK5R2, NIFK, GRP, ABHD12, MCF2, XRCC6, HDAC3, NHSL1, SLC35A3, CLEC1B, PRR11, DCTN1, SOX30, SSR1, CCND1, HSPB8, THOC3, NR2C2, RNASE7, PIP4P2, CELSR2, RASA2, NDC80, RTL6, WNT10B, MAT2A, APOB, PPBP, DMAC2L, EXOSC10, DUT, MINDY1, GK, LTF, NTS, TAF9, AFP, RAD23B, POLG, GNL3, KCTD9, EFEMP1, SEC62, MYO10, SERPINA1, RIC8B, CYP2B6, GALK1, NIPAL4, FKBP8, ATP2B3, SURF6, MXRA5, GPATCH2L, CCNL1, AHNAK, RNPS1, SNX15, TNFSF9, HLA-DRB5, TPD52L1, CCDC34, IL24, P2RX4, SIAH2, KIAA1328, SPRY2, ENO2, CENPL, CPLX3, DEPTOR, THTPA, FADS1, TBCA, DEFB1, NXPE3, ANAPC11, ZNF256, BOD1L1, CSTF2, DSN1, AKAP13, CLEC4E, MMS19, COL14A1, KLK10, PIK3R1, TCEA1, FCGR2C, PBOV1, CHPF, ITGAV, IMPDH2, MAS1, IRF9, ANKRD44, ZFYVE26, KNTC1, PLEKHA5, CDC20, ANKRD28, LRG1, CNP, PMP22, MSMO1, SLC1A2, HUWE1, SYNJ1, SHISAL1, AHSA1, FOXJ2, CBX3, MCM3, N4BP3, ZMYND8, MYO15B, NELL1, CD70, MPC2, HDHD5, BMP2, RGS2, PLEK2, MELK, INCENP, IGF2, KIF15, ZNF202, USP39, FLT4, KCNK5, GALNT4, JUN, MRTO4, SEC24B, MSN, PARD3, NPY1R, CCDC181, NUP93, EGFR, PHLDB3, MYO1E, C1QBP, NHEJ1, PTPRG, HAUS1, LCN2, APOA2, E2F7, NME2, SATB1, MTCL3, ALDH1A1, G6PD, KCNIP2, POLD2, DRP2, ALCAM, RNASEH2A, SIGLEC7, BUB3, FRK, EDEM1, XBP1, CCT3, BTBD6, HBD, RNF38, SPAG5, SEC14L2, CENPN, CA13, THAP4, PRSS23, BLNK, PDCD1, URGCP, PHF5A, ARHGAP18, KIF2C, SAA1, FKBP5, PEX1, STARD7, CENPQ, HAX1, ARMH4, CDK6, IDS, CYP4B1, GTF2H2, ST8SIA4, SERPINI2, NRAS, TNFRSF12A, SUGP2, SLC29A1, FBL, YIF1A, WDR41, PRKCA, PIK3R3, HNRNPH2, GIT1, PRICKLE2, THPO, E2F3, RBX1, SMIM19, TUBGCP3, TAC1, ESR1, ANXA3, RFC5, ZBTB35, VAMP1, AHSG, KLF16, NME1-NME2, GID8, U2AF1, UBE2G2, CUL4B, MMP16, DDX52, HIP1R, DEPDC1, EXD2, AGPS, CSPP1, ATP5MC3, SPATS2L, TANC1, NAMPT, TUBB6, CCR1, OPLAH, HIGD1B, SPESP1, TIMM8B, SPRED1, HSPA8, GNLY, MXD4, PLK2, HSP90B1, LHFPL6, BACH2, CYRIA, TMEM138, PTPRK, FAM107B, DCUN1D2, CTNND2, RNF25, THAP7, OSGIN2, RBL2, GINS2, AGTR2, ERCC2, RPS2, TRUB2, RSAD2, MIEN1, SMS, RAMP3, L3MBTL1, EFNB2, CD58, NUSAP1, DLG5, CD34, BNIP3, TXNL4A, PRMT5, BRWD1, ABCG1, MASP1, RASEF, STAB1, PGM5, CSE1L, ARHGEF26, PCGF3, NEB, HNRNPR, ANKHD1, RGS3, CADM1, TMEM47, MT1B, BAK1, HSD3B7, RXRA, INPP5F, ABHD2, NUCB2, ARVCF, KRT19, POLD3, HYOU1, CRH, DOCK7, SPRY1, PSAP, NUDT22, RASSF8, ST18, MAP1B, PTDSS1, GABRP, KL, RPP30, CCDC198, LPCAT1, PGK1, MED13L, EPO, IL17A, DNASE1L2, HSD17B11, CAPNS1, SHANK2, TOB1, AARS1, PARPBP, RBBP8, TEDC2, CTSD, ACSL3, PHLDA1, PMM1, FOSL2, CTTN, BZW1, CCDC85B, RIPOR3, PLEKHF2, FXYD2, PHLDA2, SRGAP3, TFPI2, TK1, STIP1, TIMM50, SPMIP6, ULK3, TCP10L, HELLS, KCNK2, GNRHR, FGD5, ZNF438, ANOS1, ZBED3, MYH2, CACNG4, GRIA2, PSMG1, USP35, HES1, NPM1, BUB1B, DKC1, URM1, DHRS3, KITLG, MUC1, EHF, MICOS10, ALG2, PTPN18, PTPN2, DNTT, NRP1, SLC35B3, EIF5A, KRT8, RPL22, PRKAR1B, DNAAF2, TP53, PPP2CA, SAMD1, UBXN10, NRBP1, DOCK1, IRS1, CDKN3, KIAA0513, ATP2B2, CDC6, MYB, CYCS, STK3, HNRNPA2B1, CAND1, CNR1, PISD, DNASE1, RUFY2, ENC1, TFPI, KLF10, CORO2B, MYOZ1, SRP9, GGCT, STARD5, GEM, HTR1E, PGM2L1, HYLS1, CIT, NUF2, ENO1, LRRC20, BAMBI, MRPS23, NASP, MTM1, USP16, OPA1, SAAL1, CRYAA, KRT83, UMPS, YARS1, PSMA3, CYRIB, GLIPR1, AGR2, SEC61A1, VPS13C, POFUT2, KIF22, LRRFIP2, SGK1, HIF1A, SHCBP1, NOP56, BUB1, ZFP36L2, GPD2, CD69, THBS2, HINT2, SSNA1, NDOR1, EMC4, GPS1, ADCY3, VPS37C, FMNL2, MCM7, SOX11, POMP, RPL27A, CXXC5, RPL36AL, TRMT10A, TMEM164, GOLIM4, ZNF75D, GLRX5, AMFR, H2AZ1, CCT2, UBE2O, GJA8, ESRRB, NCAPG2, EMP2, BHLHE40, ZFHX3, AMPH, SEC61B, WNT9B, SLC39A4, TIMELESS, ABAT, IGL, ADRB1, GAPDH, WNT9A, ZNF443, SMC4, NKRF, PAICS, WDR43, NETO2, CD24, H2AX, DNMT1, ERH, PKD1, GREB1, PIM2, TRPV2, NT5M, CTCF, TACC3, UBE2C, YBX1, ANKRD17, PRELID1, THBD, STAT3, RAB27B, MARCKS, ADGRB1, CRISP3, PTTG2, HCFC1, RAN, SLC2A6, RPL14, ZC2HC1A, PITPNM2, NF1, VARS1, FKBP4, CHML, IGFBP4, MCM6, SMAD5, HIPK2, GIT2, CARHSP1, PPOX, KCNK15, CHEK2, TCP11L1, TFDP3, ANP32E, ARL4D, TIMP3, BMP4, PARM1, IER3, ARAP3, CDCA7, TMF1, PHF7, APIP, TMEM128, NRP2, MIS12, CEP57, FFAR2, GPR162, OLR1, KIF4A, MIOX, LARS1, IFNA14, LIMK1, DHRS7, ABCC5, RNF24, SERPINA5, IGF1R, EPCIP, IL36R, RECQL4, ARL3, RAB20, CAV2, PLAC1, ISYNA1, MRPL4, COL11A1, IL17RB, HSD17B12, CTBP1, C1orf159, P2RY1, INSL4, DAB2IP, LRRC17, CBLB, FGF18, GNB1, PIAS2, RAB1A, SLC2A1, RNASEL, THSD4, EYA3, LRRC59, DDIT4, GPD1, TCF15, PSMD1, IKZF5, LURAP1L, FHL1, PLK1, TIMM17B, CA2, NUAK1, SLC7A5, NR4A1, MSI1, TMED7, TFF3, ZDHHC4, PDLIM5, IDH2, ACTG1, DNPEP, SVIL, B4GALT1, RGMA, SNRPA, CEP55, FLG, OLA1, KCND3, RTN2, GPR107, SLC38A12, MAB21L1, DYNC2I2, PKN2, MRPL12, EIF2S1, E2F6, CAV1, DNAJC2, LAPTM4A, POLE, CCNB2, CD300LF, CCN5, TGM1, CCL2, RCC2, TACSTD2, TTC7A, MND1, ARPC5L, ZNF33A, NCOA2, INHBB, HESX1, IGF2BP1, PCBD1, BCAM, USP6, ITGB1BP1, SERPINB6, LAS1L, DOCK2, STAT2, SULT2B1, HSPD1, ATG2B, SLC35E3, C4BPA, MED22, NAGLU, SORD, SLC26A3, PKIB, ITGAE, HOXC6, NDUFS6, MXI1, FAF2, GRWD1, ATF3, SLC16A7, PBDC1, ZNF221, COQ4, SSBP3, SND1, HAT1, ULK1, RUMY1, ADISSP, ZNF514, KRT6B, STK11, L1CAM, HAAO, FOXP1, CZIB, MYO5C, RNASEH2C, MAGEF1, PIP4K2A, TOP2A, CDC14A, HSPB1, TMBIM6, CPOX, SLC25A23, S100P, ATG101, SNX24, TNFSF10, AP1AR, SFRP1, PTGES, SULT1A1, RAB5C, IPO4, CPAP, KIF23, NOTCH3, NRIP1, SRP72, FXYD5, SGCG, STC2, RNF32, YTHDF3, PPP2R3B, BIRC5, SEMA4A, ARMCX3, AMD1, ZNF630, FBXW7, RP2, TMPO, JARID2, ERBB3, CNKSR3, ISG20, E2F1, RRM1, ID2, HNRNPH3, PCDHA1, NUDCD1, CDIPT, FANCI, ADTRP, NTRK3, FST, HMMR, HBP1, PINK1, HSD17B7, NHLH2, DDI2, STXBP1, TIMM17A, SLITRK2, PTPN12, MAN2B1, AASDHPPT, CCN1, CD2, MTARC2, FBP1, RBBP6, FANCG, FZD1, PHF2, ANGPTL4, SEC23B, OCRL, H2AC18, EED, LY6G6F, CEP290, KCNK7, SFPQ, SLC22A5, VCAN, TRRAP, TPI1, MBOAT2, NUP37, FEM1C, SYT12, MECP2, CDH18, SLC38A1, ZBTB21, CYP1B1, LRRC49, UAP1, RPS6KA1, CPS1, ZNF571, SLC6A20, GJB5, PSEN2, LRATD1, BAIAP2L2, CTAGE1, SLC38A2, SEMA3B, ELOA, CPA2, TSEN2, TOP3B, ADAMTSL5, STAR, ACACB, ARHGEF10L, THOC5, ASPM, TLR2, CRB3, MAP2K1, MAK, P2RY2, ADD3, COA4, CACNA1C, ZEB1, PPIB, GPRC5A, ZNF703, PHIP, CALM1, MPL, CHN2, UBE2K, CEP72, ABHD5, IFT122, FOXM1, FBXO5, NGLY1, ITPK1, CRABP1, ZWINT, NUP88, LITAF, WDR27, SOD1, TNPO1, BCL2L11, KRT1, TP53INP1, LNX1, TMEM186, ABCF1, CCT5, TNFRSF10A, PLEKHH1, MAN2B2, FARP1, NFKBIA, TUBB2B, TAF9B, UGT2A1, ATP13A3, CCDC38, SLC2A8, POLDIP2, KIF11, TMX2, PRDX4, FTH1, DRAP1, ARSJ, RPS6KA3, IL4I1, POLR2H, PREB, ZNF714, CDK11B, NLRP1, DDT, PTPRS, PAF1, RRN3, CKS2, TRPS1, PPFIA4, REEP4, AASS, SMAD6, MESD, MYO1B, CDCA2, LUZP2, HCCS, CXCL1, TMEM258, EZH2, CCP110, ATP5MG, LEP, GPR18, MAGEB2, ZNF217, TRIP13, CA12, EDN1, NFYC, RUNX1, NFATC3, ASH2L, IARS1, ZNF287, ATF6, ING2, COPA, RHOC, REXO2, FAM162A, CAMK2N1, WWOX, PEMT, LSM5, BANF1, FDPS, SFN, KLK1, KLHL22, KIFC1, GPKOW, KDSR, IL1R1, PPIA, GADD45B, NQO1, ELOVL7, MRGBP, AKAP12, IL1R2, STMN4, CDKN1A, HDAC6, LRP1, ESPN, HDGF, INPP4B, HSPG2, ERF, CPSF1, ARHGAP33, SOCS3, LYRM2, PLAA, SACK1D, TMED2, BPGM, TMEM97, TSKU, CENPH, RAPGEFL1, RIOK3, TUBA1B, UBE3D, BOLA2, TOMM40, ATAD2, PLIN2, ATP8A1, CCDC77, COL5A2, TUBGCP5, OSTC, CGA, SNRPB, SLC25A6, FAM53C, SOX3, STMN1, ALPP, C1RL, DEFB127, HSPA5, FLNB, GABRQ, RET, NECAB1, PGAM1, ARNT2, DSCC1, MPZ, MEPCE, PIN1, FAM174C, PDIA4, UGCG, AMMECR1, GTPBP4, GFPT1, FBXL6, ELF1, MAP3K10, MCM4, POC1B, NEK2, ABCA8, CCNA1, NDRG1, LGALS1, CLDN4, HBG2, MTFP1, SOCS2, PLXNA3, UGGT1, DNAJB11, DCP1B, PFKP, POP5, ECT2, STIL, TLE2, RANBP1, RABGEF1, CDCA8, UBE2T, DENND4A, ANXA2, DDX27, PKP2, SMC2, MT1E, RERG, HNRNPH1, PLK4, QKI, SIVA1, HSF2, SQLE, CXCL12, TCF20, RRP12, ACLY, FBN1, CRHR1, GMPPA, CWC27, TRAPPC10, YPEL5, GRHL2, MRPL3, SGTB, ACTL6A, KPNB1, DDX10, NENF, GHRHR, ITIH2, EIF5, VIT, MCM5, ASB13, PDCD11, SLC16A6, IKBIP, SEMA5B, SLC39A14, CYP1A1, PTPRO, GCLM, HMGN1, SRSF1, BCAT1, HS3ST3A1, GPANK1, FCHSD1, LMBRD1, ZNF462, ASS1, HSFY1, CXADR, SNRK, COPS3, SPATA6L, RBM15, CEP85, HSPA9, RGR, TCIRG1, AK4, LDHA, RHEB, WWC1, RPAP1, NME4, PRLR, SEMA3C, NTF4, NCAPH, DTNA, DLGAP5, SEPHS1, SASS6, RBM26, KLF6, WWP1, MAPRE1, ITGA2, SCNN1A, B4GALNT4, PCNA, INHBA, SLC1A4, ARSB, CUL4A, HOMER2, PMAIP1, UNG, DERA, KIR3DL2, TXN, TCF3, CUBN, MEGF8, PUF60, CDH11, EXOSC9, CDC25C, PPIF, ACYP1, P2RY6, DGKD, PDCD1LG2, PHLDB2, MPST, CA6, POLE2, TSC22D3, TFE3, TALDO1, EEF1A1, PTGER2, POP1, PGM1, CDC123, IER2, RBCK1, CHRNB3, PSMD8, SMURF1, INO80B, SUSD3, N4BP2L2, PES1, PREX1, CHD7, CNKSR2, PDCD5, PMM2, ZNF17, PSME3, TCERG1, SLC17A5, BPIFB2, GMNN, BCL2, SLC22A14, CENPE, PPAT, MTHFD1, UBQLN4, NPRL3, KPLCE, ABCB1, GCSH, NCOA4, GCHFR, CFHR4, PACSIN2, DTYMK, NT5DC1, RAB8A, SGO1, STARD10, MVK, DPM2, CACYBP, IFRD2, PGF, CYP4V2, WBP11, RPSA, DYNLT3, SLC27A2, TRIM23, CENPU, MXD1, HPRT1, ZDHHC9, MEGF9, PTGS2, CNBP, RBBP7, DLC1, PODXL2, UBA5, EI24, DDX49, PIGU, ACAT2, LRCH3, NDUFB8, XPOT, CAMKK1, CHM, MEST, HLA-DRB1, RAB31, IQGAP1, MIDEAS, TGFA, DEK, ORMDL2, SHC2, HGS, ADCY2, DSCAM, ASNS, HSPE1, DHFR, SYTL2, WNT5A, MSC, RIF1, HAUS8, GPSM1, RAB18, WNK2, ERBB2, WDFY1, SAMM50, RIOK1, CCNB1, MMACHC, HSD17B6, GFRA1, C19orf33, PSMB6, PBX1, RCBTB2, PEF1, TUBA4A, CCR2, TIPRL, RUSC1, TPBG, EFNA1, CEBPG, EXO1, NRF1, PSMD10, TULP1, ACVR1B, RAB9B, BCL7C, RHOBTB3, BCL6, PLOD2, WDR35, HMGB1, TSPAN13, PRIM1, RCAN2, SOX9, BTF3, CLEC2D, MYBL1, SF3B3, DHCR7, HMGCR, UGDH, HRC, SERBP1, PLCD3, STC1, GRIK3, SULT1C2, IFI16, RRP36, GJA1, CBX5, POU4F1, FIGNL1, FOXC1, PRR3, ACAP2, TBX1, PDZK1, SCNN1B, KRT35, TFF1, TNS3, BICD1, NSUN5, ZFP36, MED18, NXF1, XPO4, FUNDC2, DPY19L1, GDF5, PTTG1, SH3BP5, PLEKHO1, GRIA3, SLC39A10, F12, PRIM2, RRM2, E2F2, SNX5, OPRK1, DNER, OSTF1, MEAK7, TPM3, IRF6, MED21, SLC25A5, PLAT, LPXN, BCL2L1, OLFM1, WNT1, SLC9A3, CD8B, ZNF267, TENT4A, HMGB2, UBE2F, RFC4, DLG2, KRT7, TFRC, CENPA, FOXD2, GTSE1, EIF6, USP10, HBA1, RHNO1, S100A9, OTUD6B, IL18, SSR3, CRP, ARHGEF2, FCMR, RAD51C, HIGD1A, CDK5R1, SPRTN, DNAJA3, CAMK2B, SYNGR2, TRA2A, ATR, GPR137B, AKR1C4, AGR3, CLDN9, SYNPO2, SLC3A2, ITGB3BP, C1QTNF6, TOPORS, RPUSD1, PLK3, EGR2, SLK, ST3GAL1, AQP3, TRIM24, PLXNA2, C6orf141, MYF5, PCM1, ANP32A, FNBP1, MYC, TMSB10, ARMC6, FDFT1, CHODL, ZBTB44, ACHE, DCAF7, WIPF1, OPN3, AOPEP, THAP5, ETF1, CMPK1, SMC3, PDGFRL, TUBD1, H1-10, LST1, CITED1, NUP85, CHAF1B, NKAIN1, ZNF134, DPYSL3, TXNIP, HBEGF, HSP90AA1, PSMC4, CENPK, PRF1, RHOV, FOS, PFKL, ITGBL1, LRFN1, PTPRU, YWHAH, POLR2D, PARD6B, PDZRN3, CHPT1, SMPDL3B, CCT4, GATA2, TBC1D31, ARF5, MCMDC2, VRK1, KIF20A, ABCE1, OTUD4, TNFSF8, B3GALNT2, CXCL14, CCNA2, ANP32B, H1-4, RFC2, KCNMB3, PRC1, EMC9, HNRNPAB, SMAD2, MTHFD2, USP49, REEP1, XAF1, HDAC4, NIT2, SCARB2, RFX3, MT1X, METTL2B, FOXF1, NBEA, MRM2, CELF4, SERPINE1, ACKR3, DDIT3, B3GNT4, NEIL2, SELENBP1, ADGRG2, MREG, ALPL, ARSF, RERE, HIKESHI, TPRKB, ARMCX6, TSC22D4, HUNK, CDK4, RPS6KB1, SLX9, PITX1, SRFBP1, AQP7, GMIP, DDX56, TTC3, FAXDC2, MAST4, NPPB, SLC4A11, IFNB1, PBK, MALSU1, GRM8, OPRM1, EEF1B2, PAX8, AP1B1, SGK3, IRX5, ARHGAP22, PGR, CREM, SET, CNN1, CDKN2C, MYBL2, GTF3A, CLCN3, BIK, CD8A, RHOBTB1, PXK, NSD3, HSPA1A, ZNF276, SLC35G2, ADCY1, PSMB3, PTGER3, HRH1, SCUBE2, SLC2A10, LMCD1, SLC24A3, DHRS2, H2AZ2, PERP, ESS2, H3-3B, SORBS2, P2RX2, BIN3, TCEA2, TFAP2C, SDK2, SIDT1, DIAPH1, EEIG1, NFIB, EML1, TTF2, MAPK1IP1L, DGUOK, MED15, KCTD3, TMEM183A, GRB10, SRSF7, ELP4, RPL10A, C5orf15, SLF2, MEN1, PMF1, BLVRB, HSPA14, DEFA4, AREG, ZCCHC9, PDE4DIP, SLC2A13, CCDC14, EPHA4, PACS2, PRKAG2, KDR, KCNAB1, MOCS2, EEF1G, CEACAM6, EGR3, ZNF230, DNA2, PWP2, PPP2R5A, PRKCD, WARS1, TMED8, MRPL20, BEAN1, CLU, SPIRE2, TMPRSS2, JUNB, TARDBP, PGC, TUBB, DNAJA1, BRD8, MTRF1L, APOD, TROAP, CFB, FIBP, LRR1, AKAP1, CYP11B1, FAM135B, MXD3, YIF1B, ATG14, NR2C1, PAK2, TSPYL2, FLAD1, APP, SERPINA6, PABPN1, ITGA3, NCOR2, RAB11FIP1, MCAM, KPNA2, TST, CITED2, RNF141, EP400, RCL1, TGFB3, ADORA1, EPB41L5, LMAN2, RMDN3, AMZ2, YPEL3, CIAO2A, CYBB, SNRPG, RNASEH1, NRSN2, DUSP6, PIM1, ACO2, RCAN1, CDH4, ENO3, ICAM1, B3GALNT1, LETM1, ST3GAL4, DUSP4, HSPA6, LAMA2, NHERF1, ITGA7, CERCAM, NXT1, SRSF6, NR5A1, THBS1, OVOL2, NME1, DNTTIP2, ACRV1, ITGB6, PDE4B, GPR137, AURKA, ZNF669, ZDHHC5, SPN, STAG1, NAB2, MBD3, NOL10, EIF1AY, BRCA1, EGLN2, H4C4, GLA, SEMA4G, DHCR24, S100A10, GABRG2, HSPH1, ARFGEF1, MRPS15, PCSK6, PCDHB8, LMNB2, GTF2H4, BTG2, TPX2, QSOX1, PPME1, SYNCRIP, APOF, TRA2B, AOC2, WNT3, RGS8, CCNT2, TCF7, SH3BGRL2, SLC7A2, HEATR5A, RPS3, EEF1E1, CDC23, TRIB2, DEPP1, LIN52, EXOSC2, CTNNAL1, MRPS11, APOH, KRT23, GNG7, LIMK2, TONSL, ILRUN, TKT, CTNNA2, BCS1L, PHF20, MYOF, CLIP2, NCAPD3, MSX2, EZR, PCSK2, SF3A3, SRY, MSMB, BCAS1, SNRNP25, GRID2, INSIG1, TRPM3, SMARCA2, NR4A3, CDC45, RPA3, PEG10, ART3, CP, PBX4, ALYREF, PNPT1, CDT1, CD86, GPSM2, WSB1, RAP1A, RGL1, POLA2, ANXA9, KCNK6, VGF, IL6, INPP5J, PTRH2, RBM8A, PIP4P1, PKM, RACGAP1, CLK2, TCF7L1, PVR, PTGS1, BMF, EBP, ME1, ERMAP, IFT74, DGKZ, GABRD, MICB, FLT1, MRPL16, SLC39A8, AR, TMEM181, GOT2, NUDCD2, SRSF10, ATOSA, ALB, HMGA1, LIMA1, MGP, TRMU, NUCKS1, FGF7, SUMO3, MEA1, SFI1, CREBBP, YWHAZ, NANOS1, ABCA3, NFIA, KIF16B, SH3GL2, SGCD, SLA, NUDT1, ZMYND19, NPR2, OSBPL10, CLIC4, MCM2, LRRC15, PTMA, NOS3, PSMB4, RARA, GOT1, XRCC3, HTN3, TNC, GNRH1, NADK, SLC12A2, ILF2, NOLC1, COL4A6, MRPS14, ENY2, KNSTRN, SLC1A5, GPATCH4, MANF, TNFRSF25, HASPIN, RAD51, TRIM44, TUBG1, ASF1B, CCL5, NUDC, SLC9A5, SACS, ELOVL5, FEN1, SEC61G, MORF4L2, RABEP1, COL7A1, SERPIND1, H4C3, SIGLEC15, ERO1B, TRIM15, CCT7, CMTM1, ASCL1, SPRN, GPR78, BOC, GDF15, RFC3, IMPA2, CEBPB, AOX1, ZMYM1, TNFRSF4, CALCR, UBE2S, EXOSC7, TASOR2, IDI1, ZNHIT6, SUCLA2, MBNL1, MAP2K6, SSBP4, LMOD1, BRIP1, BAG5, RGS22, SERPINA3, LY6E, IPO11, PLP2, MYH11, TTC33, NTNG1, OR52A1, GRIP1, KRTAP4-7, ELMO2, CDH2, AURKAIP1, BAG1, TSN, LINGO2, PSMD11, ZWILCH, REEP3, ELOVL2, GTF3C5, DCTPP1, ITIH5, AZIN1, SP4, SLC7A1, CYP2J2, MMP1, VWA7, ANXA1, NCAM2, SYNPO, ZFAND1, CDV3, PIMREG, IGFBP5, NRDC, SNRPF, HBG1, COX6C, RBM33, NUP153, DDHD1, LLGL2, CNST, COMT, ABTB2, PARP1, PRKCSH, PMS1, NUP210, DNAJA2, VPS28, AURKB, DIP2B, RRP15, MEF2A, ATXN7L1, HOMER1, GSTO1, USF2, CLDN1, ACTN1, TSEN15, ACSM3, OPRPN, EIF3B, GTF2I, MAP3K8, IL20RA, DBP, MAD2L1, LUM, CTNND1, SETX, DUSP23, EFTUD2, EPOR, RPL15, LTBR, MYOM1, CKLF, ARHGEF18, XRCC2, ANKMY1, DDX31, TRAP1, GUCD1, AUNIP, ANKH, ANLN, RAB26, CDCA3, CCNG2, METTL4, CERS6, QPCTL, HDDC2, FEZ2, DDX39A, TSPAN5, DYNC1LI2, SCARF1, COMMD1, SNRPE, PCK2, NDUFA6, NUP155, SYTL4, MRPL46, TMEM74B, CALU, GINS4, MAN1A1, GAR1, IFI6, HBQ1, ANAPC5, IFNAR2, SLC25A36, FOXC2, PIPOX, MPHOSPH9, PDGFB, PKMYT1, ARAF, QSER1, ATRNL1, SLC26A2, AXIN1, RPRD1A, HDAC2, TTC4, POU2F1, UIMC1, SCARB1, GNL3L, CXCL2, MPDZ, RHOU, DUSP1, NOP10, ECE1, TCN1, JPT1, CALM2, LAMA3, SPCS2, CD44, SOS1, GTF3C6, ATP9A, TGFBI, INTS7, PLAU, CAD, SLC30A1, PTPRN, TTLL12, KYNU, ADA, ESR2, NUDT21, POU2F3, NFATC1
Column: msb200825-s5.xls-Sheet1-Unnamed_1
Caption: Supplementary Table 4

Paper: PMC2394496 (part 1 of 2)
